Paper: PMC7578917
Gene lists read by software from the paper's tables and supplementary files (Rummagene). Names were converted to human gene symbols, whatever the organism studied; row order is not kept.

Column: jamacardiol-e204947.nxml--Gene
Caption: [LPP], afadin [MLLT4], phosphatase and tensin homolog [PTEN], TCF12, and transferrin receptor [TFRC] genes; **Table 2**  Seven Cancer Risk Genes With Multiple Loss-of-Function (LoF) Variants in Patients With Unexplained Congenital Heart Disease (CHD)KDRTCF12CTNNB1ARHGEF12MLLT10PTENTFRC
Genes (7): ARHGEF12 CTNNB1 KDR MLLT10 PTEN TCF12 TFRC
